Paper: PMC7311175
Source: Rummagene, which extracts columns of genes from supplementary tables. Genes are given as human symbols even where the study used another organism, and not in the table's order.

Column: elife-52069-fig5-data1.xlsx-Sheet1-Figure_5G_qRT-PCR_analysis_of_cervical_and_thoracic_HOX_genes_in_HF1-iMNINs_HF1-iMNs_H9-MNs_and_NPCs; elife-52069-supp2.docx-1-Gene
Caption: qRT-PCR analysis of cervical and thoracic HOX genes
Genes (7): HOXA7, HOXA9, HOXC4, HOXC5, HOXC6, HOXC8, HOXC9

Column: elife-52069-fig2-data1.xlsx-Sheet1-Figure_2C_qRT-PCR_analysis_of_MN_gene_expressions_in_iMNs
Caption: qRT-PCR analysis of MN gene expressions in iMNs
Genes (5): ISL1, LHX3, MNX1, NKX6-1, PDLIM5

Column: elife-52069-supp1.docx-0-Antigen
Caption: described (Kim et al., 2015). The primary antibodies used for ICC are listed in **Supplementary file 1**  Primary antibodies used for ICC and IHC
Genes (12): CHAT, GFAP, MAP2, MBP, MNX1, NCAM1, NKX6-1, OLIG2, PAX6, SOX2, SV2A, TH
